Gene lists read by software from the paper's tables and supplementary files (Rummagene). Names were converted to human gene symbols, whatever the organism studied; row order is not kept.

Genes (82): NLRC4, CARD6, SLC22A4, FCGR1A, CCDC71L, HP, CYSTM1, TP53I11, GLUL, GPR84, SLC49A4, MGAM, APMAP, IL4R, ZNF438, PYGL, ADGRG3, MSL3, IL1R1, PFKFB3, IFNAR1, JPT1, LIMK2, F5, SLC26A8, CST7, ALOX5, CA4, NARF, ETS2, RAB31, DDAH2, PGS1, ADM, CR1, SLC2A3, VPS9D1, GYG1, SRPK1, DRAM1, TMEM121B, SIPA1L2, GNAQ, TLR5, NAIP, ASAP1, MTX1, RGL4, YIPF1, MCEMP1, ST3GAL2, CPEB4, HK3, MMP9, INSC, MKNK1, IL1B, SOCS3, ZNF281, UPP1, SERPINB1, CASP5, GRAMD1A, USB1, VNN1, FCAR, CD177, ABHD16A, MAP3K20, DHRS13, DYSF, MBOAT2, FCER1G, ANXA3, LRPAP1, VPS8, MCTP2, VAPA, BMX, ATP9A, PIM3, MAPK14
Column: 12967_2021_2913_MOESM8_ESM.xlsx-Sheet1-Gene_symbol
Caption: The ‘tan’ module was identified as the PV-specific module (R2 = 0.56, p = **8**)  Additional file 8: Table S1. The list of hub genes in the ‘tan’ module

Paper: PMC8166116
